Paper: PMC7530598
Gene lists read by software from the paper's tables and supplementary files (Rummagene). Names were converted to human gene symbols, whatever the organism studied; row order is not kept.

Column: jrm-15-189.nxml--Level_of_paralysis
Caption: mean age at treatment initiation in our hospital was 65.1 years (range, 46–81 years; **Table 1**)  Characteristics of patients with tumors of unknown originT6T2T3T1T4T7T10C6L1
Genes (5): SLC25A5, CYRIB, C6, CD1A, CD4
